Paper: PMC10150579
Gene lists read by software from the paper's tables and supplementary files (Rummagene). Names were converted to human gene symbols, whatever the organism studied; row order is not kept.

Column: 10578_2021_1273_MOESM1_ESM.docx-2-Unnamed_0
Caption: Supplementary file1 (DOCX 54 kb)
Genes (14): RPS25, RPS15, RPS26, RPS20, RPS23, RPS5, RPS17, RPS18, PSMD1, RPS13, RPS16, RPS19, RPS24, RPS21
